Paper: PMC8334560
Gene lists read by software from the paper's tables and supplementary files (Rummagene). Names were converted to human gene symbols, whatever the organism studied; row order is not kept.

Column: Table1.csv--Name
Caption: Click here for additional data file
Genes (48): VSX1, ISL1, PROX1, HLX, ZHX2, VENTX, POU2F2, PRRX2, MEOX1, HOXA13, ZHX3, HOXD13, LMX1A, PKNOX1, HOXA10, PKNOX2, MEIS2, PITX1, HOXA9, HHEX, CUX2, POU6F1, ZEB1, PITX2, MSX1, HOXA3, MEIS1, ZEB2, TSHZ3, HDX, CUX1, EVX2, MKX, MEOX2, SIX5, PBX3, ZFHX4, CERS4, PBX1, NKX6-2, SATB1, HOXA11, NOTO, HOXA6, DBX2, TSHZ1, TSHZ2, PRRX1
